Gene lists read by software from the paper's tables and supplementary files (Rummagene). Names were converted to human gene symbols, whatever the organism studied; row order is not kept.

Genes (1800): A2ML1 AAAS AAMP AAR2 AASDHPPT AASS ABCB10 ABCD3 ABCE1 ABCF1 ABCF2 ABHD12 ABHD16A ABI1 ACACA ACADM ACADSB ACAT1 ACOT8 ACOT9 ACP1 ACSL1 ACSL3 ACTA1 ACTB ACTBL2 ACTL6A ACTR1A ACTR2 ADAMTS1 ADAR ADSL AFG2A AFG2B AFG3L2 AGK AGPS AHCYL1 AHSA1 AIFM1 AIMP1 AIP AK6 AKAP10 AKAP8 AKAP8L ALDH18A1 ALDH1B1 ALDH1L1 ALDH3A2 ALG1 ALG13 ALYREF AMBRA1 ANAPC10 ANAPC7 ANGEL1 ANK2 ANKRD28 ANKRD52 ANKRD54 ANXA2 AP1M1 AP3S1 APBB1 APOBEC3C APRT ARAF ARCN1 ARF1 ARF4 ARF5 ARFGEF2 ARHGEF2 ARID1A ARID2 ARID3A ARID3B ARIH1 ARL1 ARL10 ARL8A ARL8B ARMCX3 ARMCX5 ASCC2 ASF1A ASNS ASPH ASS1 ATAD1 ATAD2B ATAD3A ATAD3B ATG9A ATL2 ATL3 ATP1A1 ATP2A2 ATP2B1 ATP2C1 ATP5F1A ATP5F1B ATP5F1C ATP5F1D ATP5MF ATP5MK ATP5PB ATP5PO ATP6V1A ATXN10 ATXN2 ATXN2L AUP1 AURKB AZGP1 BABAM1 BAG1 BAG2 BAG3 BAG4 BAG5 BANP BBS7 BBX BCAS2 BCKDHA BLM BLMH BMS1 BOLA2 BRIX1 BSG BUB3 BYSL C1QBP C1orf35 C2CD2L C4orf54 C5orf15 C6orf120 C8orf33 CAD CALHM4 CALM3 CALU CAND1 CAND2 CANX CAPN1 CAPN2 CAPRIN1 CAPZA1 CAPZB CARM1 CASP14 CASZ1 CBS CBX3 CCAR2 CCDC137 CCDC146 CCDC47 CCDC59 CCDC8 CCDC85C CCNT1 CCT2 CCT3 CCT4 CCT5 CCT6A CCT7 CCT8 CCZ1 CDC23 CDC42EP1 CDC45 CDC5L CDC7 CDC73 CDIPT CDK1 CDK12 CDK4 CDK5 CDK5RAP1 CDK9 CDKN2A CEBPZ CENPA CENPV CEP170 CEP55 CEP78 CEPT1 CFL1 CHAF1B CHAMP1 CHCHD3 CHCHD4 CHD1 CHD1L CHD4 CHFR CHLSN CHTF18 CHTOP CIAO1 CIAO2B CISD1 CIZ1 CKAP2 CKAP4 CKAP5 CLN6 CLNS1A CLP1 CLPX CLTC CMAS CMSS1 CNIH4 CNNM3 CNNM4 CNOT8 CNP COG4 COL1A2 COPA COPB1 COPB2 COPE COPG1 COPG2 COPS4 COQ5 COQ8A COX15 COX6A1 COXFA4 CPSF1 CPSF2 CPSF3 CPSF4 CPT1A CPVL CSDE1 CSE1L CSNK1E CSNK2A3 CSNK2B CSTA CSTF1 CSTF3 CTBP1 CTBP2 CTC1 CTCF CTPS1 CTPS2 CTSB CTSC CTSD CTU1 CUL1 CUL4B CUL7 CYBC1 CYC1 CYFIP1 DAGLB DAP3 DARS1 DARS2 DBN1 DBT DCAF10 DCAF11 DCAF16 DCAF7 DCAF8 DCD DCTN1 DCTPP1 DDB1 DDX1 DDX17 DDX18 DDX19A DDX20 DDX21 DDX24 DDX31 DDX39A DDX3X DDX41 DDX47 DDX5 DDX50 DDX51 DDX52 DDX54 DDX55 DDX56 DDX6 DECR1 DECR2 DEK DENND11 DFFA DGKE DHCR24 DHCR7 DHPS DHRS7B DHX15 DHX30 DHX32 DHX36 DHX37 DHX40 DHX57 DHX9 DIAPH1 DICER1 DIMT1 DIS3 DKC1 DLD DLST DMAC2 DNAAF5 DNAH5 DNAJA1 DNAJA2 DNAJA3 DNAJA4 DNAJB11 DNAJB12 DNAJB2 DNAJB4 DNAJB5 DNAJB6 DNAJC10 DNAJC11 DNAJC16 DNAJC7 DNAJC9 DNMT3A DOCK7 DPM1 DPYSL2 DPYSL4 DPYSL5 DROSHA DSC1 DSG1 DSG2 DSN1 DSP DSTN DTWD2 DVL2 DYNC1I2 DYNC1LI1 DYNLT1 DYNLT2B EBNA1BP2 EBP ECD ECHDC1 ECT2 EDC4 EED EEF1A1 EEF1B2 EEF1D EEF1E1 EEF1G EEF2 EFCAB7 EFTUD2 EGLN1 EGLN3 EHD4 EIF2B4 EIF2S2 EIF2S3 EIF3D EIF3E EIF3I EIF4A1 EIF4A3 EIF4E EIF5A2 EIF6 ELAC2 ELAVL1 ELOB ELOC ELP1 ELP3 EMD EMG1 ENO1 ENTR1 EPB41L2 EPRS1 ERH ERI1 ERLIN1 ERLIN2 ESCO2 ESYT2 ETFA EVI5L EWSR1 EXD2 EXOC4 EXOSC1 EXOSC10 EXOSC2 EXOSC3 EXOSC4 EXOSC6 EXOSC7 EXOSC8 FABP5 FAF2 FAHD1 FAHD2A FAM120A FANCD2 FAR1 FARS2 FARSA FARSB FASN FAU FBL FBLL1 FBXL12 FBXL3 FBXO44 FBXW8 FCSK FDPS FECH FEN1 FHL3 FIP1L1 FKBP4 FKBP5 FKBP8 FLAD1 FLG FLG2 FLT4 FMR1 FOXC1 FOXJ3 FTH1 FTSJ3 FUBP3 FXR1 FXR2 G3BP2 GADD45GIP1 GAK GALK1 GANAB GAPDH GAPVD1 GAR1 GARS1 GART GATAD2A GATAD2B GBF1 GCAT GCDH GCN1 GEMIN2 GEMIN4 GEMIN7 GET1 GFPT1 GFPT2 GGCT GGT7 GHITM GIGYF2 GINS1 GINS3 GINS4 GLDC GLE1 GLO1 GLUD1 GMDS GMPPA GMPPB GMPS GNAI3 GNAS GNB1L GNB2 GNE GNL2 GNL3 GNL3L GNPAT GPATCH11 GPATCH4 GPN1 GPN3 GPRASP2 GPX1 GPX4 GPX8 GRWD1 GSDMA GSPT1 GTF2I GTF3C1 GTF3C2 GTF3C3 GTF3C4 GTF3C5 GTPBP1 GTPBP2 GTPBP4 GTSE1 GYS1 H1-0 H1-10 H1-2 H1-4 H2AC14 H2AZ2 H2BC13 H2BC21 H2BC26 H3C15 H4C1 HACD3 HACL2 HADHA HADHB HAT1 HAUS5 HAUS6 HAUS8 HAX1 HCFC1 HDAC1 HDAC2 HDAC6 HDDC2 HDHD5 HEATR1 HERC3 HERC4 HERC5 HIGD1A HJURP HK1 HK2 HKDC1 HLA-B HLA-C HLTF HMCES HMGCS1 HNRNPA0 HNRNPA1 HNRNPA2B1 HNRNPA3 HNRNPAB HNRNPC HNRNPD HNRNPDL HNRNPF HNRNPH1 HNRNPH2 HNRNPH3 HNRNPK HNRNPL HNRNPLL HNRNPM HNRNPR HNRNPU HNRNPUL1 HNRNPUL2 HOXA13 HOXB9 HOXC11 HOXD13 HP1BP3 HPRT1 HRNR HSD17B10 HSD17B11 HSD17B12 HSDL2 HSP90AA1 HSP90AB1 HSPA1B HSPA1L HSPA2 HSPA4 HSPA4L HSPA5 HSPA6 HSPA8 HSPA9 HSPB1 HSPB8 HSPBP1 HSPD1 HSPH1 HUWE1 IARS1 IARS2 ICMT IDH2 IDH3A IDH3B IFRD1 IGBP1 IGF2BP1 IGF2BP2 IGF2BP3 IGHMBP2 IK IKBKG ILF2 ILF3 ILK IMMT IMPA1 IMPDH1 IMPDH2 INO80 INPP5K INTS3 INTS5 IPO4 IPO7 IPO9 IQGAP3 IQSEC1 IRAK1 IRS4 ISX ISYNA1 ITM2C ITPA ITPK1 ITPRIP JUP KANK2 KARS1 KDELR2 KDM1A KDM5C KHDRBS1 KHSRP KIF11 KIF18A KIF18B KIF1A KIF21A KIF2A KIF2C KIF5B KIFC1 KLHL21 KLHL34 KNOP1 KPNA1 KPNA2 KPNA3 KPNA4 KPNA6 KPNB1 KRI1 KRR1 KRT1 KRT10 KRT13 KRT14 KRT15 KRT16 KRT17 KRT18 KRT31 KRT32 KRT35 KRT4 KRT5 KRT6A KRT6B KRT7 KRT73 KRT75 KRT77 KRT78 KRT8 KRT80 KRT82 KRT83 KRT85 KRT9 L2HGDH LAGE3 LANCL2 LARP1 LARP1B LARP4 LARP4B LARP7 LARS1 LAS1L LBR LCN1 LDHA LDHB LEMD3 LENG8 LGALS7 LIG3 LIMA1 LIN7C LLGL1 LMNA LMNB1 LMNB2 LOC102724594 LONP1 LPCAT1 LRPPRC LRRC1 LRRC40 LRRC41 LRRC47 LRRC59 LRRC7 LSG1 LSM12 LTF LTV1 LUC7L LUC7L2 LUC7L3 LYAR LYPLA2 LYZ LZIC MAGEA9 MAGED1 MAGED2 MAGED4 MAGT1 MAIP1 MAP2K3 MAP7 MAP7D1 MAP7D2 MAP7D3 MAPK1 MAPK14 MAPK3 MAPK6 MAPK9 MARCHF7 MARK2 MARK3 MARS1 MASTL MAT2A MATR3 MAVS MAZ MBD3 MBOAT7 MCCC1 MCCC2 MCM10 MCM2 MCM3 MCM4 MCM5 MCM6 MCM7 MCMBP MCTS1 MCU MDC1 MED4 MEIOC MELK MEN1 MEPCE METTL13 METTL3 MGST3 MICU1 MKI67 MLF1 MLF2 MLLT11 MLST8 MMS19 MOGS MOSPD1 MOV10 MRE11 MRI1 MRM3 MRPL10 MRPL11 MRPL12 MRPL13 MRPL15 MRPL16 MRPL19 MRPL20 MRPL22 MRPL23 MRPL24 MRPL27 MRPL28 MRPL37 MRPL38 MRPL39 MRPL4 MRPL43 MRPL47 MRPL49 MRPL53 MRPL58 MRPL9 MRPS10 MRPS11 MRPS12 MRPS14 MRPS15 MRPS16 MRPS17 MRPS18A MRPS18B MRPS18C MRPS2 MRPS21 MRPS22 MRPS23 MRPS24 MRPS25 MRPS26 MRPS27 MRPS28 MRPS31 MRPS34 MRPS35 MRPS5 MRPS6 MRPS7 MRPS9 MSH2 MSH6 MSI1 MSI2 MSTO1 MT-ATP6 MT-CO2 MTA1 MTA2 MTCH1 MTCH2 MTCL3 MTDH MTHFD1 MTHFD1L MTMR4 MTREX MUC5AC MYBBP1A MYEF2 MYH10 MYH11 MYH9 MYL12A MYL6 MYLK MYO6 N4BP2L2 NAA11 NACA NAMPT NAP1L1 NAP1L4 NARS1 NAT10 NBN NCAPD3 NCAPG NCAPG2 NCAPH2 NCBP1 NCCRP1 NCKAP1 NCLN NDUFA10 NDUFAF7 NDUFB10 NDUFS1 NDUFS2 NDUFS3 NDUFS7 NDUFS8 NEFL NEFM NEURL4 NFXL1 NHLRC2 NIFK NIP7 NIPSNAP1 NIPSNAP2 NKIRAS2 NKRF NKX2-4 NLRC5 NME1 NME2 NME3 NOB1 NOC2L NOC4L NOL11 NOL6 NOL9 NOM1 NONO NOP14 NOP16 NOP2 NOP56 NOP58 NOTCH2 NOVA2 NPEPPS NPM1 NPM3 NPTN NSF NSMCE3 NSMCE4A NSUN2 NSUN4 NSUN5 NTPCR NUBP2 NUCLEOLIN NUDC NUDT11 NUMA1 NUP107 NUP133 NUP153 NUP155 NUP160 NUP188 NUP205 NUP214 NUP43 NUP50 NUP62 NUP85 NUP88 NUP93 NUP98 NXF1 OAT OBI1 OBSL1 OGDH OLA1 ORC3 ORC4 ORMDL1 OSGEP OTULIN OXA1L P3H1 P4HA1 PA2G4 PABPC1 PABPC4 PADI2 PAF1 PANK4 PARN PARP1 PARP2 PARS2 PATL1 PATZ1 PBX2 PC PCBP1 PCBP2 PCCB PCK2 PCMT1 PCNA PDCD11 PDCD2L PDCL PDHA1 PDHB PDK3 PDLIM5 PDLIM7 PDP1 PDPR PDS5A PDS5B PDXP PDZD7 PELO PELP1 PES1 PEX1 PEX14 PEX19 PFAS PFDN2 PFKFB3 PFKL PFKM PFKP PGAM5 PGM3 PGRMC1 PHB1 PHB2 PHF6 PHF8 PHGDH PHKA1 PHKA2 PHKB PHKG2 PHLDB3 PIGT PINX1 PIP5K1A PJA1 PJA2 PKM PKN3 PKP1 PKP2 PKP4 PLAA PLCB3 PLK1 PLPP6 PLRG1 PLS3 PM20D2 PML PNKP PNMA2 PNO1 PNPLA6 POLA2 POLD1 POLD2 POLD3 POLDIP2 POLQ POLR1A POLR1B POLR1C POLR1E POLR2B POLR2E POLR2H POLR3A POLRMT POM121C PON2 POP1 PPA2 PPAN PPAT PPM1A PPM1F PPM1G PPP1CA PPP1CB PPP1CC PPP1R13L PPP1R15B PPP2CA PPP2CB PPP2R1A PPP2R2A PPP3CA PPP4C PPP5C PPP6C PPP6R1 PPP6R2 PPP6R3 PPT1 PPTC7 PRAME PRC1 PRDX1 PRDX2 PRDX3 PRDX4 PRDX6 PREB PRH1 PRKAA1 PRKAA2 PRKAB1 PRKAG1 PRKD2 PRKDC PRKRA PRMT1 PRMT5 PRMT6 PRMT9 PRORP PRPF19 PRPF31 PRPF4 PRPF6 PRPF8 PRPS1 PRPS2 PRPSAP1 PRR4 PRSS3 PSMA1 PSMA3 PSMA5 PSMA6 PSMA7 PSMB2 PSMB4 PSMB5 PSMC1 PSMC2 PSMC3 PSMC4 PSMC5 PSMC6 PSMD10 PSMD12 PSMD2 PSMD3 PSMD4 PSMD8 PSMD9 PSME3 PTBP1 PTCD3 PTDSS1 PTDSS2 PTGES3 PTK7 PTPN1 PTPN18 PTPRK PUM1 PURA PURB PWP1 PWP2 PYCR1 PYCR2 PYCR3 PYGB PYGL QARS1 QNG1 QPCTL RAB13 RAB14 RAB18 RAB1B RAB21 RAB32 RAB34 RAB3B RAB5A RAB5C RAB6A RAC1 RAC3 RACK1 RAD17 RAD21 RAD50 RAD51 RADX RAE1 RAF1 RALA RALY RAN RANBP17 RANBP2 RANGAP1 RAP1B RAP2C RARS1 RB1 RB1CC1 RBBP4 RBBP7 RBFOX1 RBM10 RBM14 RBM15 RBM17 RBM22 RBM25 RBM27 RBM28 RBM34 RBM39 RBM4 RBM7 RBMX RBX1 RCC1 RCC2 RCCD1 RCL1 RCN1 RCN2 RCOR1 RECQL4 REPIN1 REXO4 RFC1 RFC2 RFC3 RFC4 RFC5 RHBDD2 RHOA RHOT1 RHOT2 RIF1 RING1 RIOK2 RMDN3 RMI1 RMI2 RMND5A RMP64 RNASEL RNF126 RNF138 RNF2 RNH1 RO60 RPA1 RPA2 RPA3 RPAP1 RPL10 RPL10A RPL11 RPL12 RPL13 RPL13A RPL14 RPL15 RPL17 RPL18 RPL18A RPL19 RPL21 RPL22 RPL22L1 RPL23 RPL23A RPL24 RPL26 RPL26L1 RPL27 RPL27A RPL28 RPL29 RPL3 RPL30 RPL31 RPL32 RPL34 RPL35 RPL35A RPL36 RPL36A RPL36AL RPL37A RPL38 RPL4 RPL5 RPL6 RPL7 RPL7A RPL8 RPL9 RPLP0 RPLP1 RPLP2 RPN1 RPN2 RPP30 RPP40 RPS10 RPS11 RPS12 RPS13 RPS14 RPS15 RPS15A RPS16 RPS17 RPS18 RPS19 RPS2 RPS20 RPS23 RPS24 RPS25 RPS26 RPS27 RPS27L RPS29 RPS3 RPS3A RPS4X RPS5 RPS6 RPS6KA4 RPS6KA6 RPS7 RPS8 RPS9 RPSA RPTOR RRAGA RRAGC RRAS2 RRM2 RRP1 RRP12 RRP15 RRP1B RRP7A RRP8 RSBN1 RSF1 RSL1D1 RTCB RTKN RTRAF RUVBL1 RUVBL2 S100A7 S100A8 S100A9 SAAL1 SACK1H SAE1 SALL2 SAMD1 SAMHD1 SAP18 SAR1A SARS1 SARS2 SART1 SART3 SATB1 SATB2 SAV1 SBSN SCAMP3 SCD5 SCML2 SCO1 SCO2 SCRIB SDF2L1 SDF4 SDHA SDHB SEC13 SEC16A SEC61A1 SEC61B SECISBP2 SEH1L SEMG1 SENP1 SERAC1 SERBP1 SERPINB12 SERPINB3 SERPINB4 SERPINH1 SF1 SF3A2 SF3A3 SF3B1 SF3B2 SF3B3 SF3B4 SF3B6 SFN SFPQ SFXN1 SFXN2 SFXN4 SGK3 SGPL1 SGSM3 SHCBP1 SHMT2 SHROOM3 SIN3A SIRT1 SKIC8 SKP1 SLC16A1 SLC1A5 SLC25A1 SLC25A10 SLC25A11 SLC25A12 SLC25A13 SLC25A15 SLC25A21 SLC25A22 SLC25A24 SLC25A3 SLC25A36 SLC25A4 SLC25A5 SLC25A6 SLC27A4 SLC30A7 SLC33A1 SLC35E1 SLC35F6 SLC37A4 SLC39A7 SLC39A9 SLC3A2 SLC52A3 SLC7A5 SLIRP SLITRK6 SLX4 SMARCA1 SMARCA4 SMARCA5 SMARCAL1 SMARCC1 SMARCD2 SMARCE1 SMC1A SMC2 SMC3 SMC4 SMIM8 SMN1 SMPD4 SMTN SNRNP200 SNRNP70 SNRPA1 SNRPB2 SNRPD1 SNRPD2 SNRPD3 SNRPE SNRPF SNRPN SNU13 SNW1 SORT1 SP3 SPART SPATS2L SPIDR SPNS1 SPTLC1 SQSTM1 SRBD1 SRM SRP14 SRP68 SRP9 SRPK1 SRPK2 SRPRB SRRM1 SRSF1 SRSF2 SRSF3 SRSF4 SRSF5 SRSF6 SRSF7 SRSF9 SSB SSBP1 SSR1 SSR4 SSRP1 STAG2 STARD3NL STAU1 STAU2 STEAP3 STIP1 STK11IP STK3 STK39 STOM STOML2 STRAP STRBP STT3A STT3B STUB1 STX17 SUCLA2 SUCLG1 SUFU SUGP2 SUMO1 SUPT16H SURF4 SUZ12 SV2A SWSAP1 SYNCRIP SYNGR3 SYPL1 TAF10 TAF11L2 TAF15 TAF5 TAF6 TAF6L TARBP2 TARDBP TARS2 TASOR TATDN2 TBC1D15 TBCB TBL2 TBL3 TCF25 TCP1 TCP11L1 TDRKH TECR TELO2 TERF2 TFAM TFB1M TFIP11 TGM1 THEM6 THNSL1 THOC1 THOC2 THOC3 THOC5 THTPA THUMPD3 TIMM21 TIMM23 TIMM29 TIMM50 TIMMDC1 TIPRL TKT TMCO1 TMED1 TMED10 TMEM11 TMEM165 TMEM201 TMEM209 TMEM33 TMEM70 TMPO TMTC3 TMX3 TNPO1 TOE1 TOMM22 TONSL TOP1 TOP2A TOP3A TOP3B TP53 TP53BP1 TP73 TPP1 TRABD TRAFD1 TRAP1 TRIM25 TRIM28 TRIM32 TRIM4 TRIM56 TRIP13 TRIP4 TRIP6 TRMT1L TRMT2A TSC2 TSC22D3 TSEN34 TSLIG3A TSLIG3B TSPYL1 TSR1 TSSC4 TTC27 TTC4 TTK TTN TUBA1A TUBA1B TUBA4A TUBAL3 TUBB TUBB2A TUBB2B TUBB3 TUBB4A TUBB4B TUBB6 TUBB8 TUBG1 TUBGCP2 TUBGCP6 TUFM TXN U2AF2 U2SURP UBA52 UBAC2 UBAP2L UBE2Q1 UBE3C UBR5 UBXN1 UCK2 UGDH UIMC1 UMPS UPF1 UPF3B UQCRC2 USP11 USP15 USP18 USP7 USP9X UTP14A UTP15 UTP18 UTP4 UTP6 VAMP7 VAPA VARS1 VAT1 VCP VDAC1 VDAC2 VDAC3 VIM VPS16 VPS18 VPS33A VPS41 VPS4A VSIG8 WAPL WARS1 WDCP WDHD1 WDR1 WDR12 WDR26 WDR3 WDR33 WDR36 WDR43 WDR45 WDR5 WDR59 WDR6 WDR75 WDR76 WDR77 WDTC1 WIZ WT1 WTAP XPO1 XPOT XRCC1 XRCC5 XRCC6 XRN1 XRN2 YARS1 YARS2 YBX1 YBX3 YIF1A YIPF5 YLPM1 YME1L1 YTHDC2 YTHDF1 YTHDF2 YWHAB YWHAE YWHAG YWHAH YWHAQ YWHAZ YY1 ZBTB21 ZC3H11A ZC3H18 ZC3H8 ZC3HAV1 ZCCHC8 ZEB1 ZFP91 ZFR ZKSCAN1 ZKSCAN8 ZMYM2 ZMYM3 ZMYND8 ZNF146 ZNF184 ZNF212 ZNF24 ZNF281 ZNF316 ZNF320 ZNF326 ZNF346 ZNF362 ZNF384 ZNF446 ZNF512 ZNF574 ZNF598 ZNF629 ZNF687 ZNF703 ZNF746 ZNF768 ZNF804B ZNF805 ZNG1A ZNG1B ZNHIT6 ZSWIM7
Column: mmc12.xlsx-TOP3A-Chromatin-Gene_name; mmc12.xlsx-TOP3A-Chromatin-Gene_name_1; mmc12.xlsx-TOP3A-Chromatin-Gene_name_2; mmc12.xlsx-TOP3A-Soluble-Gene_name; mmc12.xlsx-TOP3A-Soluble-Gene_name_1; and 1 more

Genes (1659): AAMP AAR2 AARS2 AASS ABCD3 ABCE1 ABCF1 ABCF2 ABI1 ACACA ACAD11 ACAD9 ACADM ACADSB ACOT1 ACOT8 ACOT9 ACSL1 ACSL3 ACTA1 ACTBL2 ACTG1 ACTL6A ACTR2 ADAMTS1 ADAR ADCY10 ADCY6 ADGRE1 ADSL AFG2A AFG2B AFG3L2 AGK AGO2 AGPS AHCYL1 AHSA1 AIFM1 AKAP10 AKAP8 AKAP8L ALB ALDH18A1 ALDH1B1 ALDH1L1 ALDH1L2 ALDH2 ALDH3A2 ALG1 ALG13 ALOX12B ALYREF AMBRA1 ANAPC10 ANAPC7 ANGEL2 ANK2 ANKRD28 ANXA2 AP2B1 AP2M1 AP3B1 APBB1 APOB APOBEC3F APRT ARAF ARCN1 ARF1 ARF4 ARF5 ARG1 ARHGEF2 ARHGEF40 ARID1A ARL1 ARL5B ARL8A ARMCX3 ARMCX5 ASCC1 ASCC2 ASH1L ASNS ASPH ASS1 ATAD1 ATAD3A ATAD3B ATG9A ATP12A ATP1A1 ATP1A3 ATP2A2 ATP2C1 ATP5F1A ATP5F1B ATP5F1C ATP5F1D ATP5MF ATP5MK ATP5PB ATP5PO ATP6V1A ATPAF2 ATXN2 ATXN2L AUP1 AURKB AVEN AZGP1 BAG1 BAG2 BAG5 BAG6 BBS7 BBX BCAS2 BCORL1 BLMH BMS1 BRCC3 BRIX1 BSG BSN BUB3 BYSL C11orf98 C1QBP C1orf35 C2orf68 C5orf15 C6orf120 CAD CALM3 CALML5 CALU CAND1 CAPN1 CAPRIN1 CAT CBR4 CBX2 CBX3 CBX6 CCAR2 CCDC137 CCDC146 CCDC47 CCDC71L CCDC8 CCT2 CCT3 CCT4 CCT5 CCT6A CCT7 CCT8 CD2BP2 CDC42EP1 CDC45 CDC5L CDC7 CDC73 CDIPT CDK1 CDK11A CDK12 CDK4 CDK5 CDK5RAP1 CDK9 CDKAL1 CDKN2A CDSN CEBPZ CENPB CEP170 CEP57 CEP78 CEPT1 CFAP141 CFL1 CHAMP1 CHCHD2 CHCHD3 CHCHD4 CHD1 CHD1L CHLSN CHTF18 CHTOP CIAO1 CIAO2B CISD1 CIZ1 CKAP2 CKAP4 CLASP2 CLN6 CLNS1A CLP1 CLPX CLUL1 CMAS CMSS1 CMTM5 CNIH4 CNKSR3 CNP COPA COPB1 COPB2 COPG1 COPG2 COQ8A COX15 COX6A1 COXFA4 CPSF1 CPSF2 CPSF3 CPT1A CPVL CSDE1 CSE1L CSNK2A1 CSNK2B CSTA CTBP1 CTBP2 CTCF CTNNB1 CTPS1 CTPS2 CTSB CTSC CTU1 CUL1 CUL2 CWF19L1 CYBC1 CYC1 CYFIP1 DACH1 DACT3 DAP3 DARS1 DARS2 DBT DCAF1 DCAF10 DCAF11 DCAF16 DCAF4 DCAF7 DCD DCTN1 DCTN4 DCXR DDA1 DDB1 DDI1 DDX1 DDX10 DDX17 DDX18 DDX19A DDX19B DDX20 DDX21 DDX23 DDX24 DDX27 DDX39A DDX3X DDX41 DDX47 DDX5 DDX50 DDX51 DDX52 DDX54 DDX55 DDX56 DDX6 DECR1 DENND11 DGKE DHCR7 DHRS7B DHX15 DHX30 DHX36 DHX37 DHX40 DHX57 DHX9 DIAPH1 DICER1 DIMT1 DIS3 DKC1 DLAT DLD DLST DMAC2 DMAP1 DNA2 DNAH3 DNAJA1 DNAJA2 DNAJA3 DNAJA4 DNAJB11 DNAJB12 DNAJB14 DNAJB2 DNAJB6 DNAJC10 DNAJC11 DNAJC16 DNAJC21 DNAJC7 DNAJC9 DPM1 DSC1 DSC3 DSG1 DSG2 DSP DTL DTWD2 DVL2 DYNLL2 DYNLRB1 EARS2 EBNA1BP2 EBP ECHDC1 ECM1 ECT2 EEF1A1 EEF1G EEF2 EFTUD2 EGFL7 EGLN1 EHD4 EIF2S2 EIF2S3 EIF3D EIF3I EIF4A1 EIF4A3 EIF4E2 EIF6 ELAC2 ELAVL1 ELOB ELOC ELP1 ELP2 ELP3 EMD EMG1 ENO1 ENO2 EPRS1 ERAL1 ERBIN ERCC1 ERCC2 ERCC4 ERGIC2 ERH ERLIN1 ERLIN2 ESYT2 ETFA ETFB ETV3 EWSR1 EXD2 EXOC4 EXOC8 EXOSC10 EXOSC2 EXOSC4 EXOSC6 EXOSC8 EXOSC9 FABP5 FAF2 FAHD1 FAHD2A FAM120A FAM193B FAM91A1 FANCD2 FANCI FAR1 FARSA FARSB FASN FASTKD5 FAU FBL FBLL1 FBP1 FBXL3 FBXO3 FBXO32 FDPS FECH FEN1 FHIP1A FHOD1 FIP1L1 FIZ1 FKBP8 FLAD1 FLG FLG2 FLII FLOT1 FMR1 FOXP1 FTH1 FTSJ3 FUBP3 FUS FXR1 FXR2 G3BP2 GADD45GIP1 GALC GALK1 GAN GANAB GAPDH GAR1 GARS1 GART GATD3 GCAT GCDH GCN1 GDAP1 GEMIN2 GEMIN4 GET1 GET4 GFPT1 GFPT2 GGT7 GIGYF2 GLUD1 GMDS GMPPA GMPPB GNAS GNB4 GNL3 GNL3L GPATCH4 GPN1 GPRASP2 GPX1 GPX4 GPX8 GRSF1 GRWD1 GSK3B GSPT1 GTF2I GTF3C1 GTF3C2 GTF3C3 GTF3C4 GTF3C5 GTPBP1 GTPBP2 GTPBP4 GTPBP6 GTSE1 GUF1 H1-0 H1-10 H1-2 H1-3 H1-4 H2AC14 H2AZ2 H2BC13 H2BC21 H3-5 H4C1 HACD3 HACL2 HADHA HADHB HAL HAT1 HAUS5 HAX1 HBA1 HCFC1 HDAC1 HDAC2 HDDC2 HEATR1 HECA HECTD3 HELZ HERC5 HES2 HIGD1A HJURP HK1 HK2 HLA-B HLA-C HLA-E HLCS HLTF HMGN1 HNRNPA0 HNRNPA1 HNRNPA2B1 HNRNPA3 HNRNPAB HNRNPC HNRNPD HNRNPDL HNRNPF HNRNPH1 HNRNPH2 HNRNPH3 HNRNPK HNRNPL HNRNPM HNRNPR HNRNPU HNRNPUL1 HNRNPUL2 HP1BP3 HPRT1 HPS6 HRNR HS2ST1 HSD17B10 HSD17B11 HSD17B12 HSDL2 HSP90AA1 HSP90AB1 HSPA1B HSPA4L HSPA5 HSPA6 HSPA8 HSPA9 HSPB1 HSPD1 HSPH1 IARS1 IARS2 ICMT IDH2 IDH3A IDH3B IDH3G IFT56 IGBP1 IGF2BP1 IGF2BP2 IGF2BP3 IGHMBP2 IKBKG IL1RAPL2 ILF2 ILF3 ILK IMMT IMPA1 IMPDH2 INTS3 INTS6 IPO4 IPO5 IPO7 IPO8 IPO9 IQGAP3 IQSEC1 IRAK1 IRS4 ISYNA1 ITPA JAK1 JUP KCNIP3 KDELR2 KDM1A KDM3A KDM4A KEAP1 KHDRBS1 KHSRP KIDINS220 KIF13B KIF18B KIF1C KIF2A KIF2C KIF3B KIF5B KIF7 KIFBP KLHDC10 KLHL34 KPNA1 KPNA2 KPNA3 KPNA4 KPNA6 KPNB1 KRAS KRI1 KRR1 KRT1 KRT14 KRT16 KRT17 KRT18 KRT2 KRT3 KRT5 KRT6B KRT6C KRT72 KRT75 KRT77 KRT78 KRT8 KRT80 KRT82 KRT84 KRT86 KRT9 L2HGDH LAGE3 LANCL1 LARP1 LARP4 LARP4B LARP7 LAS1L LATS1 LBR LCT LDHA LDHB LENG8 LGALS7 LIG3 LIMD2 LLGL1 LMNA LMNB1 LMNB2 LMOD1 LNX2 LOC102724594 LPCAT1 LRP1B LRPPRC LRRC1 LRRC41 LRRC47 LRRC59 LSG1 LSM12 LSM14A LSM14B LSM4 LTV1 LUC7L LUC7L2 LUC7L3 LYAR MAD2L1 MAGED1 MAGED2 MAGED4 MAIP1 MAP1S MAP2K2 MAP2K3 MAP2K7 MAP7 MAP7D1 MAP7D2 MAP7D3 MAPK1 MARCHF7 MARS1 MAT2A MATR3 MAZ MBD3 MCCC1 MCCC2 MCM3 MCM4 MCM5 MCM6 MCM7 MELK MEN1 METTL13 METTL17 MGST3 MID1 MKRN2 MLEC MLF1 MLF2 MMS19 MOB4 MOGS MOV10 MPDU1 MRE11 MRM3 MRPL1 MRPL10 MRPL11 MRPL12 MRPL13 MRPL15 MRPL18 MRPL19 MRPL2 MRPL20 MRPL21 MRPL22 MRPL23 MRPL24 MRPL28 MRPL3 MRPL37 MRPL38 MRPL39 MRPL4 MRPL41 MRPL42 MRPL43 MRPL44 MRPL47 MRPL50 MRPL53 MRPL58 MRPL9 MRPS10 MRPS11 MRPS12 MRPS14 MRPS15 MRPS16 MRPS17 MRPS18A MRPS18B MRPS18C MRPS2 MRPS21 MRPS22 MRPS23 MRPS24 MRPS25 MRPS26 MRPS27 MRPS28 MRPS31 MRPS33 MRPS34 MRPS35 MRPS5 MRPS6 MRPS7 MRPS9 MSH2 MSH3 MSH6 MSI1 MSI2 MSTO1 MT-CO2 MTA2 MTCH1 MTCH2 MTDH MTFR1 MTHFD1 MTHFD1L MTHFD2 MTO1 MTR MTREX MUS81 MYBBP1A MYEF2 MYH11 MYH9 MYL12A MYL6 MYO6 MYPN NACA NAMPT NAP1L1 NAP1L4 NAT10 NCAPD3 NCAPG NCAPG2 NCAPH2 NCBP1 NCCRP1 NCLN NCOA5 NDUFA10 NDUFA13 NDUFA8 NDUFA9 NDUFAF4 NDUFS2 NDUFS3 NDUFS7 NDUFS8 NEK7 NEK9 NFXL1 NHLRC2 NIFK NIP7 NIPSNAP1 NIPSNAP2 NKIRAS2 NKRF NME1 NME2 NME3 NNT NOB1 NOC2L NOC3L NOC4L NOL6 NOL9 NOM1 NONO NOP16 NOP2 NOP56 NOP58 NOP9 NPEPPS NPM1 NPM3 NSA2 NSF NSUN2 NTPCR NUBP2 NUBPL NUCLEOLIN NUP107 NUP153 NUP155 NUP160 NUP188 NUP205 NUP214 NUP42 NUP50 NUP62 NUP88 NUP93 NUP98 NXF1 OAT OBI1 OBSL1 OLA1 ORMDL1 OSGEP OTUD4 OXA1L PABPC1 PABPC4 PAF1 PANK4 PARP1 PASK PATZ1 PC PCBP1 PCBP2 PCCA PCCB PCID2 PCK2 PCMT1 PCNA PDCD11 PDCD6 PDE4DIP PDHA1 PDHB PDK3 PDLIM5 PDLIM7 PDS5B PDXP PELO PES1 PET100 PEX14 PFAS PFKL PFKM PFKP PGAM5 PGM3 PGP PGRMC1 PHB1 PHB2 PHF10 PHF6 PHF8 PHGDH PHLDB3 PIK3R1 PIK3R2 PIK3R4 PJA1 PJA2 PKM PKN3 PKP1 PKP2 PLAT PLCXD2 PLEKHH3 PLK1 PLOD1 PLPP6 PLRG1 PML PNKD PNO1 PNPLA6 POLD1 POLD3 POLDIP2 POLR1A POLR1B POLR1C POLR1E POLR2B POLR2C POLR2E POLR2H POLR3A POLR3B POLR3E POLRMT POM121 POM121C PON2 POP1 POP4 POTEE POU2F3 PPA2 PPAN PPM1F PPM1G PPP1CB PPP1CC PPP1R13L PPP1R15B PPP1R35 PPP2CA PPP2R1A PPP2R2A PPP2R3B PPP3CA PPP4C PPP6C PPP6R1 PPP6R2 PPP6R3 PPT1 PRC1 PRDM10 PRDM5 PRDX1 PRDX2 PRDX3 PRDX4 PRDX6 PREB PRH1 PRKD2 PRKDC PRMT1 PRMT5 PRORP PRPF19 PRPF40A PRPF6 PRPF8 PRPH PRPS1 PRPS2 PRPSAP1 PRR3 PRRC2A PRRC2B PRRC2C PRSS1 PRSS3 PSMA1 PSMA2 PSMA3 PSMA4 PSMA5 PSMA6 PSMA7 PSMB1 PSMB2 PSMB3 PSMB5 PSMB6 PSMB7 PSMC1 PSMC2 PSMC3 PSMC4 PSMC5 PSMC6 PSMD1 PSMD10 PSMD11 PSMD13 PSMD14 PSMD2 PSMD3 PSMD4 PSMD6 PSMD7 PSMD8 PSMD9 PTBP1 PTCD3 PTDSS1 PTOV1 PTPN1 PTPN13 PTPRK PUF60 PUM1 PURA PURB PWP1 PXMP2 PYCR1 PYCR2 PYCR3 PYGM QARS1 QPCTL RAB10 RAB13 RAB1B RAB21 RAB32 RAB5C RAB6B RAB9A RACK1 RAD21 RAD50 RADX RAE1 RAF1 RALGAPA2 RALY RAN RANBP17 RANBP2 RANGAP1 RAP2C RAVER1 RB1 RBBP4 RBBP7 RBFA RBFOX2 RBM14 RBM17 RBM22 RBM25 RBM26 RBM27 RBM28 RBM34 RBM39 RBM4 RBMX RBX1 RCC1 RCC2 RCL1 RCN1 RCN2 RECQL4 REPIN1 RER1 REXO4 RFC1 RFC2 RFC3 RFC4 RFC5 RHBDD2 RHOA RHOG RHOT1 RHOT2 RIOK1 RIOK3 RIOX2 RLIM RMI1 RMP24 RMP64 RNASEL RNF10 RNF115 RNF126 RNF138 RNF2 RNF220 RNF5 RNH1 RO60 RPL10 RPL10A RPL11 RPL12 RPL13 RPL13A RPL14 RPL15 RPL17 RPL18 RPL18A RPL19 RPL21 RPL22 RPL22L1 RPL23 RPL23A RPL24 RPL26 RPL26L1 RPL27 RPL27A RPL28 RPL29 RPL3 RPL30 RPL31 RPL32 RPL34 RPL35 RPL35A RPL36 RPL36A RPL36AL RPL37A RPL38 RPL4 RPL5 RPL6 RPL7 RPL7A RPL8 RPL9 RPLP0 RPLP1 RPLP2 RPN1 RPN2 RPP30 RPS10 RPS11 RPS12 RPS13 RPS14 RPS15 RPS15A RPS16 RPS17 RPS18 RPS19 RPS2 RPS20 RPS23 RPS24 RPS25 RPS26 RPS27 RPS27A RPS27L RPS29 RPS3 RPS3A RPS4X RPS5 RPS6 RPS6KA2 RPS6KA4 RPS7 RPS8 RPS9 RPSA RPTOR RRAS2 RRP1 RRP12 RRP15 RRP1B RRP7A RRP8 RSAD1 RSL1D1 RTCB RTEL1 RTKN RTRAF RUVBL1 RUVBL2 S100A8 S100A9 SAAL1 SACK1H SAE1 SALL2 SAMHD1 SAMM50 SARS1 SART1 SATB1 SAV1 SCAMP3 SCD SCO1 SCO2 SDCBP SDF4 SDHA SDHB SEC13 SEC16A SEC61A1 SEC61B SECISBP2 SEH1L SEMG1 SENP1 SENP3 SERAC1 SERBP1 SERPINB12 SERPINB3 SERPINH1 SET SETD5 SF3A2 SF3B1 SF3B2 SF3B3 SF3B4 SF3B6 SFN SFPQ SFXN1 SFXN2 SFXN4 SGF29 SGPL1 SHMT1 SHMT2 SHROOM3 SIRT1 SIX1 SKIC2 SKIC3 SKP1 SLC16A1 SLC16A2 SLC1A3 SLC1A5 SLC25A1 SLC25A10 SLC25A11 SLC25A12 SLC25A13 SLC25A14 SLC25A15 SLC25A19 SLC25A21 SLC25A22 SLC25A24 SLC25A3 SLC25A30 SLC25A36 SLC25A4 SLC25A46 SLC25A5 SLC25A6 SLC27A4 SLC33A1 SLC35E1 SLC39A7 SLC39A9 SLC3A2 SLIRP SLX1A SLX4 SLX4IP SMARCA1 SMARCA5 SMARCC1 SMARCE1 SMC1A SMC2 SMC3 SMC4 SNAP47 SND1 SNRNP200 SNRPA1 SNRPB2 SNRPC SNRPD1 SNRPD2 SNRPD3 SNRPE SNRPN SP1 SP2 SP3 SPART SPEN SPHK2 SPNS1 SPTLC1 SQOR SQSTM1 SRBD1 SRM SRP14 SRP68 SRP9 SRPK1 SRPK2 SRPRB SRR SRSF1 SRSF2 SRSF3 SRSF4 SRSF5 SRSF7 SRSF9 SSB SSBP1 SSR1 SSR4 ST7 STAG2 STARD3NL STAT1 STAT3 STAU1 STAU2 STK26 STK39 STOM STOML2 STRAP STRBP STT3A STT3B STUB1 STX17 SUCLA2 SUCLG1 SUCLG2 SUGP2 SUPT7L SURF4 SURF6 SUZ12 SV2A SYDE1 SYNCRIP SYNGR3 TACO1 TAF10 TAF15 TAF6L TAOK2 TARBP2 TARDBP TARS1 TARS2 TATDN2 TBL2 TBL3 TCAF1 TCEAL4 TCERG1 TCF25 TCOF1 TCP1 TCP11L1 TDRD3 TDRKH TECR TELO2 TEX10 TFB1M TFB2M TGM3 THOC1 THOC3 THRAP3 THTPA THUMPD3 TIMM17B TIMM21 TIMM23 TIMM29 TIMM50 TIMMDC1 TIMP4 TIPRL TMCO1 TMED1 TMED10 TMED9 TMEM11 TMEM126B TMEM160 TMEM165 TMEM209 TMEM263 TMEM33 TMEM70 TMEM97 TMPO TMTC3 TMX3 TNPO1 TNRC6B TOE1 TOMM22 TOMM40 TOP1 TOP3A TOP3B TOR1AIP1 TP53 TP53RK TPP1 TRABD TRAF4 TRAFD1 TRIM17 TRIM26 TRIM27 TRIM28 TRIM32 TRIM37 TRIM4 TRIM56 TRIP13 TRMT112 TRMT1L TRMT2A TRMT44 TRPM3 TRPV3 TSC2 TSLIG3A TSLIG3B TSR3 TSSC4 TTLL11 TUBA1A TUBA1C TUBA4A TUBAL3 TUBB TUBB2A TUBB2B TUBB3 TUBB4A TUBB4B TUBB6 TUBG1 TUBGCP2 TUBGCP6 TUFM TXN TXNDC5 TYK2 U2AF2 UBAC2 UBAP2L UBE2H UBE2O UBE3C UBN2 UBR5 UIMC1 UMPS UNC45A UNC80 UPF1 UPF3B UPK2 UQCRC2 UQCRQ USP11 USP27X USP7 USP9X UTP14A UTP15 UTP18 UTP4 VAPA VARS1 VAT1 VCP VDAC1 VDAC2 VDAC3 VEZF1 VIM VPS18 VPS4A VPS51 VPS72 WARS1 WDR18 WDR3 WDR33 WDR5 WDR59 WDR6 WDR75 WDR76 WDR77 WIZ WRNIP1 WTAP XIAP XIRP2 XPO1 XPOT XRCC3 XRCC5 XRCC6 XRN1 XRN2 YARS1 YBEY YBX1 YBX3 YIF1A YIPF5 YLPM1 YME1L1 YTHDC2 YTHDF2 YWHAB YWHAE YWHAG YWHAH YWHAQ YWHAZ YY1 YY1AP1 ZBTB10 ZBTB21 ZC3H11A ZC3H18 ZC3H8 ZC3HAV1 ZCCHC8 ZEB1 ZFP91 ZFR ZKSCAN1 ZKSCAN8 ZMYM4 ZMYND8 ZNF121 ZNF146 ZNF24 ZNF277 ZNF281 ZNF316 ZNF324B ZNF326 ZNF346 ZNF384 ZNF48 ZNF503 ZNF511 ZNF512 ZNF526 ZNF572 ZNF574 ZNF579 ZNF587B ZNF593 ZNF598 ZNF629 ZNF655 ZNF668 ZNF703 ZNF766 ZNF768 ZNF787 ZNF91 ZNG1A ZNHIT6
Column: mmc12.xlsx-TOP3B-Chromatin-Gene_name; mmc12.xlsx-TOP3B-Chromatin-Gene_name_1; mmc12.xlsx-TOP3B-Chromatin-Gene_name_2; mmc12.xlsx-TOP3B-Soluble-Gene_name; mmc12.xlsx-TOP3B-Soluble-Gene_name_1; and 1 more

Genes (45): ABCF1 ADD1 AFF4 CEBPZ CHERP CLOCK CPSF6 DCAF5 DDX10 DDX51 DEK DHX29 DNAJC2 EFTUD2 EIF5B ESF1 EXOSC10 EXOSC3 GNL2 GRSF1 KIN MAP4 MARK2 MARK3 MCM10 MDC1 MTDH NOLC1 NOP10 NOP2 PDCD11 PPP1R10 PRPF3 RBM28 RBM34 RCL1 RPLP0 RPLP2 SART1 SLTM TRIP12 TSR1 UBTF URB1 ZC3H15
Column: mmc13.xlsx-TOP1-Gene

Genes (14): DHX29 DSC1 EIF5B ESF1 MAGEE1 NUDT21 SERBP1 SMCHD1 TMEM132A TOP2A TOP2B TRIM38 WDR37 ZNF451
Column: mmc13.xlsx-TOP2-Gene

Genes (59): ADAR ANGEL1 ANK2 ATAD3B BAG2 BAG3 BAG4 BAG5 BLM CCAR2 CHFR CLTC DCAF11 DFFA GPRASP2 GPX1 GPX4 HDAC6 HLTF HOXD13 HSPA4 HSPA4L HSPH1 IMPDH2 ISX KPNA2 MAPK14 MTA2 MTCH2 MTCL3 MYLK NDUFAF7 NSMCE4A NUP153 NUP50 PGM3 PKP4 PLCB3 PYGL RANBP17 RB1CC1 RMI1 RMI2 RPS6KA6 S100A9 SLC52A3 SPIDR SSB SSBP1 STUB1 TCF25 THOC1 TP73 XRN1 YBX3 YTHDC2 ZKSCAN1 ZNF146 ZNF629
Column: mmc13.xlsx-TOP3A-Gene

Genes (39): ADCY6 ARHGEF40 C1QBP CCDC8 CHCHD2 CNKSR3 DDX19B DVL2 FBXL3 FMR1 KDM4A LARP4 LBR LSM14B MMS19 MRPL20 MRPL21 MRPL3 MRPL42 MRPL43 MRPL44 MRPS33 MYPN NOP9 POM121 RAB6B SDCBP SLC16A2 TAF6L TDRD3 TDRKH THOC1 TIPRL TTLL11 YY1AP1 ZBTB21 ZFP91 ZKSCAN8 ZNF579
Column: mmc13.xlsx-TOP3B-Gene

Paper: PMC12603752 (part 8 of 8)
